Gene lists read by software from the paper's tables and supplementary files (Rummagene). Names were converted to human gene symbols, whatever the organism studied; row order is not kept.

Genes (8): C2, C3, C4A, C5, C6, C7, HMX1, RLN2
Column: molecules-26-04577.nxml--Assignment
Caption: HETCOR experiment. All experimental isotropic 1H and 13C chemical shift values are reported in **Table 2**  Experimental and calculated isotropic chemical shifts (δ) of 1H and 13C nuclei and the corresponding assignment. Three different calculated values are reported, obtained from: (i) X-ray structure [42,43], (ii) structure obtained optimizing the positions of H atoms only, and (iii) structure obtained optimizing the positions of all atoms. Differences between calculated and experimental δ values are reported in parentheses soon after the calculated values. Root mean square deviations (RMSD) between experimental and calculated values are reported for the three levels of calculationsH7H4H6H2H3RMSDC7C4C6C2C3C5C1

Paper: PMC8347463
